Paper: PMC9745484 (part 11 of 24)
Source: Rummagene, which extracts columns of genes from supplementary tables. Genes are given as human symbols even where the study used another organism, and not in the table's order.

Column: JCSM-13-3106-s001.xlsx-Sheet1-name_5
Caption: and DLK1 and inhibitors of cell cycle (CDKN1C) implicating a satellite‐like cell population (Table **S2**)  Table S2. Enrichment of snSeq clusters  Click here for additional data file
Genes (2124): A1BG, AACS, AASS, ABCA10, ABCA5, ABCA9, ABCC1, ABCC9, ABHD2, ABI1, ABI2, ABLIM3, ABR, ABTB2, ACACB, ACAN, ACOT11, ACSS3, ACTA2, ACTG1, ACTG2, ACTN1, ACVR2B, ADAM12, ADAM17, ADAM22, ADAM33, ADAMTS1, ADAMTS12, ADAMTS17, ADAMTS2, ADAMTS20, ADAMTS3, ADAMTS5, ADAMTS6, ADAMTS9, ADAMTSL3, ADARB2, ADCY2, ADCY8, ADGRA2, ADGRA3, ADGRB3, ADGRG2, ADGRG6, ADIPOR2, ADK, AFAP1L1, AFAP1L2, AFF2, AFF3, AGBL1, AGL, AGPAT3, AGTPBP1, AHNAK, AK1, AKAP13, AKAP6, AKNA, AKT2, ALG2, ALKBH7, ALPK1, ALPK3, AMPD2, AMZ1, ANAPC11, ANGPT1, ANK1, ANKRD13A, ANKRD13D, ANKRD27, ANLN, ANO6, ANP32B, ANTXR1, ANTXR2, ANXA1, ANXA2, ANXA5, AOPEP, AP1B1, AP2S1, AP3B1, APBA1, APBA2, APBB2, APCDD1, APMAP, APOD, APRT, ARF1, ARFGAP3, ARHGAP10, ARHGAP17, ARHGAP19, ARHGAP20, ARHGAP24, ARHGAP28, ARHGAP29, ARHGAP31, ARHGAP35, ARHGAP39, ARHGAP42, ARHGAP6, ARHGEF10L, ARHGEF28, ARHGEF3, ARHGEF7, ARID1B, ARID5B, ARL1, ARL6IP4, ARLN, ARPP21, ARSJ, ASAP1, ASAP3, ASB18, ASB5, ASIP, ASMTL, ASPHD1, ASPM, ASPN, ASTN2, ATAD2, ATF5, ATF7IP2, ATOX1, ATP11C, ATP1A2, ATP1B1, ATP2A2, ATP5F1D, ATP5F1E, ATP5IF1, ATP5MC1, ATP5MC2, ATP5MC3, ATP5ME, ATP5MF, ATP5MG, ATP5MJ, ATP5MK, ATP5PB, ATP5PD, ATP5PF, ATP5PO, ATP6V0B, ATP6V0C, ATP6V1F, ATRAID, AURKAIP1, B4GALNT3, B4GALNT4, BABAM1, BACC1, BACE2, BACH1, BAG2, BAHCC1, BAIAP2L1, BAMBI, BANF1, BARD1, BBX, BCAT1, BCL11A, BCL11B, BCL2, BCL7A, BCL9, BDH2, BEST3, BET1L, BEX2, BEX3, BGN, BHLHE40, BHMT, BICC1, BICD1, BICDL1, BLCAP, BLM, BLOC1S1, BMP2, BMP5, BMPER, BNIP3, BOC, BPHL, BRCA2, BRIP1, BTBD2, BTF3, BTN3A1, BUB1B, BUD31, BZW2, C11orf58, C12orf57, C14orf39, C19orf12, C19orf53, C1GALT1, C1QBP, C1S, C1orf122, C1orf159, C1orf198, C1orf54, C21orf91, C2orf68, C5orf15, CA8, CA9, CACNA1C, CACNA1D, CACNA1S, CACNA2D3, CACNB4, CADM1, CADPS2, CALCRL, CALD1, CALM3, CALR, CALU, CAMK1, CAMK1D, CAMK4, CAMLG, CAMSAP1, CANX, CAP2, CAPN1, CAPN6, CAPZB, CARHSP1, CARMIL1, CASD1, CASP6, CASQ2, CASTOR2, CASZ1, CBL, CBX5, CCBE1, CCDC102B, CCDC141, CCDC146, CCDC150, CCDC186, CCDC200, CCDC57, CCDC80, CCDC85B, CCDC85C, CCDC88A, CCDC91, CCDC92, CCN2, CCNB1IP1, CCND1, CCND2, CCNY, CCPG1, CCSER1, CD109, CD302, CD59, CD63, CD81, CD9, CD99, CDC14A, CDC25C, CDC42EP3, CDC42EP5, CDC50A, CDC7, CDH10, CDH11, CDH15, CDH18, CDH19, CDH7, CDK19, CDK2AP1, CDK6, CDK8, CDON, CDS2, CDYL, CEBPB, CEBPD, CELF4, CENPF, CENPI, CEP112, CEP126, CEP128, CEP63, CEP89, CERCAM, CETN3, CFAP44, CFH, CFI, CFTR, CHADL, CHCHD1, CHCHD2, CHD7, CHL1, CHMP2A, CHPF, CHRNA1, CHRNB1, CHRND, CHST11, CHST3, CHTF18, CIAO2B, CILP2, CIRBP, CKAP4, CKMT2, CLCN5, CLDN11, CLMN, CLMP, CLYBL, CMC1, CMC2, CMIP, CMPK1, CMTM6, CMTM7, CMYA5, CNMD, CNN2, CNN3, CNOT6L, CNPY2, CNTLN, CNTN1, CNTN4, CNTN6, COA3, COBL, COBLL1, COL10A1, COL11A1, COL11A2, COL14A1, COL15A1, COL16A1, COL19A1, COL1A1, COL21A1, COL24A1, COL26A1, COL27A1, COL2A1, COL3A1, COL4A5, COL5A2, COL5A3, COL6A2, COL6A3, COL6A6, COL8A1, COL8A2, COL9A1, COL9A2, COL9A3, COLEC12, COLQ, COMMD3, COMMD6, COMT, COP1, COPE, COPRS, COPS9, COPZ1, COPZ2, COQ8A, COQ8B, CORO7, COX10, COX14, COX4I1, COX5A, COX5B, COX6A1, COX6B1, COX6C, COX7A2, COX7B, COX7C, COX8A, COXFA4, COXFA4L2, CPAMD8, CPE, CPED1, CPQ, CPT1A, CPVL, CREB3L1, CREB3L2, CRELD1, CRIM1, CRISPLD1, CRPPA, CRTAP, CRTC3, CSGALNACT1, CSMD1, CSNK2B, CSPG4, CSRNP2, CST3, CSTB, CTBP2, CTDSPL, CTNNA1, CTNNA3, CTNNB1, CTSC, CTSD, CTTNBP2, CUTA, CUX1, CXXC4, CYBRD1, CYC1, CYP1B1, CYTL1, CYYR1, DAAM2, DAB1, DAB2, DAB2IP, DAD1, DAG1, DAPK3, DBI, DBN1, DBP, DCDC1, DCHS2, DCN, DCTN3, DCX, DCXR, DDAH1, DDHD1, DDIT3, DDIT4, DDOST, DDR1, DDR2, DDT, DDX24, DDX60L, DENND2B, DENND5A, DEPTOR, DGKB, DGKD, DGKH, DHCR24, DHRS3, DIAPH2, DIAPH3, DICER1, DIP2C, DIPK1A, DISP1, DKK2, DLC1, DLG1, DLGAP1, DLK1, DMGDH, DMKN, DMRTA1, DNAJB1, DNAJB9, DNER, DNMT1, DOCK1, DOCK2, DOCK5, DOCK6, DOCK9, DOK1, DPP6, DPY19L2, DPYSL3, DPYSL5, DRC2, DRC3, DSCAM, DTD2, DTL, DUSP22, DUT, DYNC1I1, DYNLL1, DYNLRB1, DZIP1L, E2F3, EARS2, EBF1, ECRG4, EDA, EDF1, EDIL3, EDNRA, EEF1A1, EEF1B2, EEF1D, EEF1G, EEF2, EEF2K, EFEMP1, EFEMP2, EFL1, EFNA5, EFS, EGF, EGLN3, EGR3, EHMT1, EID1, EIF1, EIF1AX, EIF2B2, EIF2S3, EIF3E, EIF3F, EIF3G, EIF3I, EIF3K, EIF4EBP1, ELAVL3, ELAVL4, ELF1, ELL2, ELN, ELOB, ELOVL5, ELOVL6, EMB, EMC10, EMC6, EMILIN1, EML4, EMP1, EMP2, EMP3, ENAH, ENC1, ENHO, ENO1, ENO4, ENOSF1, ENOX1, ENPEP, ENPP1, ENTPD7, ENTREP1, EPB41L1, EPB41L2, EPB41L3, EPHA4, EPHA6, EPHB1, EPHB4, EPN2, EPS8, EPS8L2, EPSTI1, EPYC, ERBB3, ERG, ERGIC1, ERICH1, ERLEC1, ERP29, ESRRA, ESRRG, ETS1, ETV1, ETV5, EVA1B, EXOC5, EXOSC6, EXTL1, FAM110B, FAM111A, FAM114A1, FAM117B, FAM135A, FAM13A, FAM13C, FAM162A, FAM171B, FAM227B, FAM53B, FAM89A, FANCC, FAP, FAU, FBL, FBLN1, FBLN5, FBLN7, FBN2, FBN3, FBXL13, FBXO17, FBXO2, FBXO32, FBXO34, FCGRT, FCHSD2, FERMT2, FGD4, FGF11, FGF2, FGF7, FGF9, FGFBP2, FGFR1, FGFR2, FGFR3, FGFR4, FGFRL1, FHIP1A, FHIT, FHL2, FIBIN, FIBP, FILIP1, FIS1, FKBP10, FKBP11, FKBP14, FKBP5, FKBP9, FLI1, FLNB, FLRT2, FMNL3, FMO5, FMOD, FN1, FNDC1, FNDC3B, FNDC5, FOCAD, FOS, FOXC1, FOXC2, FOXD1, FOXO1, FOXP2, FREM1, FREM3, FRMD4A, FRMPD1, FRMPD4, FRY, FRZB, FST, FSTL1, FSTL5, FTH1, FTL, FXN, FXYD1, FYCO1, FZD4, GAB1, GABARAP, GABBR2, GABRE, GADD45A, GADD45GIP1, GALE, GALNT10, GALNT5, GALT, GAPDH, GARNL3, GARRE1, GAS1, GAS7, GASK1A, GASK1B, GATAD2A, GATAD2B, GBE1, GDAP1, GDF10, GDF15, GEN1, GFPT1, GFPT2, GHITM, GHR, GJA9, GLIPR2, GLIS3, GLS, GLT8D2, GMDS, GNAO1, GNB1, GNB2, GNG10, GNG12, GNG2, GNG5, GOLGA2, GOLGA8A, GOLGA8B, GOLGB1, GPC4, GPC5, GPC6, GPR173, GPRC5C, GPSM1, GPT2, GPX4, GPX8, GRAMD1B, GRAMD2B, GRB10, GREB1, GREM1, GRIA2, GRID1, GRIK1, GRIK2, GRIK3, GRIP2, GRIPAP1, GRK3, GSN, GSS, GSTCD, GSTP1, GTF2A2, GTF2H5, GTF2IRD1, GUK1, GULP1, H2AJ, H2AZ1, H3-3A, H3-3B, HACD2, HAPLN1, HAS2, HAX1, HDAC7, HDAC9, HDX, HEBP1, HECTD4, HEG1, HES1, HES4, HHAT, HHIP, HIF3A, HIKESHI, HINT1, HIP1R, HIPK3, HLA-A, HMCN1, HMGA2, HMGB2, HMGCLL1, HNRNPA1, HOMER1, HOMER2, HOOK2, HOXB2, HR, HRH1, HS2ST1, HS3ST3A1, HS3ST5, HS6ST1, HS6ST3, HSD17B10, HSP90AA1, HSP90AB1, HSP90B1, HSPA12A, HSPA1A, HSPA1B, HSPA5, HSPA8, HSPE1, HSPG2, HTT, IAH1, ID1, ID3, ID4, IDI1, IER2, IFI27L2, IFI44, IFI44L, IFITM10, IFITM3, IFT20, IGF1, IGF2BP1, IGFBP4, IGFBP5, IGFN1, IGSF6, IKBKB, IL11RA, IL16, IL17RD, IL1R1, IL1RAP, IL1RAPL2, IL6ST, ILKAP, IMMP2L, IMPA2, IMPDH2, INIP, INPP4B, INPP5A, INPPL1, INSIG1, INSIG2, IQGAP2, IRF2, ISG20L2, ISLR, ITFG1, ITGA10, ITGA4, ITGA5, ITGA7, ITGAV, ITGB5, ITGB6, ITGB8, ITGBL1, ITIH5, ITIH6, ITM2A, ITM2B, ITM2C, ITPR1, JAG1, JAK1, JAM2, JCAD, JPH1, JPH2, JTB, KANK1, KANK2, KANK4, KAT2B, KATNBL1, KCNB2, KCNIP1, KCNK1, KCNK5, KCNN2, KCNQ5, KCTD16, KDELR1, KDELR2, KDM3A, KDM4B, KIAA0408, KIAA1217, KIAA1755, KIF11, KIF13A, KIF18B, KIF1B, KIF21A, KIF24, KIF4A, KIFC3, KIZ, KLF5, KLF9, KLHL41, KLHL5, KLHL7, KNL1, KNTC1, KREMEN1, KRT10, KRT19, KRTCAP2, KSR1, L3MBTL3, L3MBTL4, LAMA4, LAMB1, LAMTOR4, LAMTOR5, LAPTM4A, LATS2, LDB2, LDB3, LDHA, LDHB, LDLRAD3, LDOC1, LEF1, LEPROT, LFNG, LGALS3, LGR5, LHFPL2, LIMA1, LIN28B, LIN7A, LIPI, LMAN1, LMAN2, LMCD1, LMNA, LMNB1, LMO4, LMO7, LOXL3, LPAR4, LPL, LPP, LRBA, LRIG1, LRMDA, LRP1B, LRP4, LRP5, LRRC1, LRRC17, LRRC4C, LRRC59, LRRC8C, LRRTM4, LTBP1, LTBP4, LUM, LUZP2, LYPD6B, MACO1, MACROD2, MAGED2, MAGEH1, MAGT1, MAML2, MAMSTR, MAN1C1, MAN2A1, MANF, MAP2K2, MAP3K14, MAP3K8, MAP4, MAP6, MAP7D3, MAPK1, MAPK10, MAPK4, MAPK6, MAPK8, MARK1, MATN1, MATN2, MATN3, MATN4, MB21D2, MBD4, MBOAT2, MBOAT7, MBP, MCC, MCL1, MCOLN2, MCTP2, MCU, MDFI, MDFIC, MDGA2, ME1, MECOM, MED12L, MEGF9, MELK, MEOX2, MERTK, MEST, MET, METRN, METRNL, METTL26, MFAP2, MFAP3L, MFAP4, MFSD6, MGAT4A, MGAT5, MIA, MIA2, MICALL2, MICOS13, MIDEAS, MIF, MIPOL1, MIS18BP1, MITF, MKI67, MKRN2OS, MKRN3, MKX, MLEC, MLIP, MLXIPL, MMP16, MMS22L, MN1, MOB3A, MORF4L2, MOSPD2, MOV10, MOXD1, MPDZ, MPP7, MPV17L, MRFAP1, MRLN, MROH7, MROH9, MRPL14, MRPL17, MRPL19, MRPL34, MRPL36, MRPL40, MRPL41, MRPL43, MRPL51, MRPL52, MRPL54, MRPL55, MRPL57, MRPS24, MRPS33, MRTFA, MSI2, MSMP, MSN, MSR1, MSRA, MSRB3, MT-ATP6, MT-CO1, MT-CO2, MT-CO3, MT-CYB, MT-ND1, MT-ND2, MT-ND3, MT-ND4, MT-ND5, MT-ND6, MTCL2, MTERF4, MTHFR, MTLN, MTMR10, MTMR12, MTUS1, MVD, MXRA8, MYADM, MYBPC1, MYBPH, MYDGF, MYH14, MYH3, MYH8, MYL11, MYL12B, MYL6, MYL9, MYLK4, MYO18B, MYO1B, MYO1D, MYO1E, MYO1F, MYOF, MYOG, MYOM1, MYOM3, MYOZ2, MYPN, MYT1L, MZT2A, MZT2B, NAALADL2, NACA, NALCN, NAV2, NCALD, NCAM2, NCMAP, NDN, NDRG2, NDST4, NDUFA1, NDUFA11, NDUFA13, NDUFA2, NDUFA6, NDUFAB1, NDUFAF3, NDUFAF6, NDUFAF8, NDUFB10, NDUFB11, NDUFB2, NDUFB4, NDUFB7, NDUFB8, NDUFC1, NDUFC2, NDUFS3, NDUFS4, NEB, NEBL, NEDD4, NEDD8, NEFM, NEK7, NENF, NET1, NEXMIF, NFAT5, NFATC1, NFIA, NFIB, NFIX, NFKB1, NHSL2, NIBAN1, NIBAN2, NID1, NID2, NIN, NINJ1, NINL, NIPAL1, NIPAL2, NKD1, NKX3-2, NLN, NLRC4, NME2, NME3, NMNAT3, NMRK1, NNAT, NOD1, NOL4, NOL4L, NOP10, NOP53, NOSTRIN, NOTCH2, NOTCH2NLC, NOVA1, NPAS2, NPAS3, NPC2, NPM1, NPNT, NQO1, NR1D2, NR3C2, NRCAM, NRDE2, NREP, NRG1, NRG4, NRIP1, NRK, NRP1, NRXN1, NSA2, NSD1, NSD2, NSMCE4A, NSMF, NT5DC1, NTM, NTNG1, NUCB2, NUDT6, NUPR1, NXPH1, OAF, OAT, OAZ1, OCA2, ODAD2, OGDH, OGG1, OIP5, OLFML2B, ONECUT2, OPCML, OPHN1, ORC6, OSBP2, OSBPL10, OSBPL6, OSGEP, OST4, OSTC, OSTF1, OTUD7B, OXCT1, OXR1, P3H2, P3H3, P4HA1, P4HB, PACS1, PACS2, PAG1, PALD1, PALLD, PALM, PANK1, PAPPA, PAPPA2, PAPSS2, PARD3, PARK7, PARM1, PARP14, PARP2, PARP4, PARVA, PAWR, PAX1, PAX2, PAX3, PAX9, PBX1, PC, PCBP1, PCDH10, PCDH18, PCLO, PCOLCE2, PCSK7, PDE11A, PDE3A, PDE3B, PDE4B, PDE4DIP, PDE7B, PDE8A, PDE8B, PDGFC, PDGFD, PDGFRA, PDGFRB, PDGFRL, PDIA3, PDIA5, PDIA6, PDLIM3, PDLIM7, PDXK, PDZD2, PEBP1, PEG3, PER3, PFDN5, PFKFB4, PFN1, PGCKA1, PGM2, PGM5, PGRMC1, PHACTR2, PHF21A, PHF21B, PHPT1, PI15, PID1, PIEZO1, PIEZO2, PIGC, PIGK, PIK3C3, PIK3R1, PIM3, PITX2, PKHD1, PKIG, PLA2G4A, PLAC1, PLAC9, PLAG1, PLAGL1, PLCB1, PLCB4, PLCD1, PLCE1, PLCG2, PLEKHA2, PLEKHA4, PLEKHA8, PLEKHG1, PLEKHH2, PLEKHH3, PLOD2, PLPP3, PLPPR1, PLS3, PLSCR1, PLSCR4, PLXDC2, PLXNB1, PM20D2, PMP22, POLA1, POLE, POLQ, POLR1H, POLR2I, POLR2J, POLR2K, POLR2L, POMP, PON2, POP7, POSTN, PPARG, PPCDC, PPDPF, PPFIA2, PPIA, PPIB, PPM1K, PPP1R3B, PPP1R3C, PPP1R7, PPP2R3A, PRAG1, PRDM16, PRDM5, PRDX1, PRDX2, PRDX4, PRDX5, PRELID1, PRELID2, PRELP, PREX1, PREX2, PRICKLE1, PRKAG2, PRKCE, PRKCH, PRKG1, PRKG2, PRKX, PRLR, PROM1, PROSER2, PRP4K, PRPSAP1, PRR14L, PRR5L, PRRC2B, PRRX1, PRSS23, PRSS35, PRSS48, PRTG, PRXL2A, PSD3, PSMA2, PSMA7, PSMB1, PSMB4, PSMB5, PSMB6, PSMD8, PSMG4, PTBP3, PTCH1, PTCHD1, PTCHD4, PTGFR, PTH1R, PTK7, PTMA, PTPN11, PTPN12, PTPN13, PTPN14, PTPN21, PTPRA, PTPRF, PTPRM, PTPRO, PTPRS, PTRHD1, PWWP3A, PXDC1, PXDN, PXN, PYCR1, PYGL, PYURF, QKI, QTMAN, RAB11FIP3, RAB11FIP4, RAB22A, RAB34, RAB3C, RAB4B, RABAC1, RACK1, RAD51B, RAI14, RALGAPB, RALY, RAN, RANBP3L, RAP1A, RAP1GAP2, RAP1GDS1, RAPGEF1, RAPGEF4, RAPGEF6, RAPSN, RARG, RASA2, RASAL2, RASSF3, RASSF4, RASSF8, RBFOX2, RBIS, RBM20, RBM24, RBM8A, RBMS1, RBP2, RBP4, RCAN3, RCN1, RCN2, REEP1, REEP5, RELL1, REST, REV3L, REXO2, RFC3, RFTN1, RFTN2, RFX2, RFX3, RGS2, RGS6, RHBDL2, RHOC, RHOJ, RIMS2, RIPOR2, RNASEH2B, RNASEH2C, RNF144A, RNF144B, RNF152, RNF181, RNF19A, RNF213, RNF217, RNF7, RNH1, ROBO1, ROCK1, ROMO1, ROR1, ROR2, RPGR, RPL10, RPL10A, RPL11, RPL12, RPL13, RPL13A, RPL14, RPL15, RPL17, RPL18, RPL18A, RPL19, RPL21, RPL22, RPL22L1, RPL23, RPL23A, RPL24, RPL26, RPL27, RPL27A, RPL28, RPL29, RPL3, RPL30, RPL31, RPL32, RPL34, RPL35, RPL35A, RPL36, RPL36A, RPL36AL, RPL37, RPL37A, RPL38, RPL39, RPL4, RPL41, RPL5, RPL6, RPL7, RPL7A, RPL8, RPL9, RPLP0, RPLP1, RPLP2, RPP21, RPRD1A, RPS10, RPS11, RPS12, RPS13, RPS14, RPS15, RPS15A, RPS16, RPS17, RPS18, RPS19, RPS19BP1, RPS2, RPS20, RPS21, RPS23, RPS24, RPS25, RPS26, RPS27, RPS27A, RPS27L, RPS28, RPS29, RPS3, RPS3A, RPS4X, RPS4Y1, RPS5, RPS6, RPS6KA5, RPS6KA6, RPS7, RPS8, RPS9, RPSA, RPTOR, RRAS, RRBP1, RRM2, RSPO2, RSPO3, RTKN, RTKN2, RTL1, RUNX1, RUNX1T1, RUNX2, RYR1, S100A1, S100A10, S100A11, S100A13, S100A16, S100A6, S100B, SALL3, SAMD11, SAMD12, SAMD4A, SAMD5, SANBR, SAP130, SAP18, SAR1B, SASH1, SAT2, SCAF11, SCAND1, SCARB1, SCARF2, SCIN, SCN1A, SCN3A, SCN7A, SCN8A, SCRG1, SDC2, SDC4, SEC11C, SEC22B, SEC23B, SEC24A, SEC24D, SEC61B, SEC61G, SEC62, SELENOH, SELENOM, SEMA3C, SEMA3D, SEMA3E, SEMA5A, SEPTIN10, SEPTIN11, SEPTIN6, SERF2, SERINC5, SERPINE2, SERPINH1, SERTAD4, SESN1, SETD4, SF3B5, SF3B6, SFPQ, SFXN4, SGCA, SGCD, SGCG, SGPL1, SH2D4A, SH3BGRL3, SH3RF1, SH3RF3, SHANK2, SHB, SHISA9, SHMT2, SHPK, SHROOM3, SHROOM4, SIK2, SIPA1L1, SIVA1, SIX1, SIX4, SKP1, SKP2, SLC12A6, SLC12A7, SLC13A5, SLC14A1, SLC16A2, SLC17A5, SLC22A17, SLC24A2, SLC25A13, SLC25A24, SLC25A25, SLC25A27, SLC25A3, SLC25A43, SLC25A5, SLC25A51, SLC25A6, SLC26A11, SLC26A2, SLC29A1, SLC2A1, SLC2A10, SLC35D1, SLC36A1, SLC39A11, SLC39A7, SLC40A1, SLC4A4, SLC5A9, SLC6A1, SLC6A16, SLC7A11, SLC7A2, SLC7A6OS, SLC8A3, SLC9C1, SMAD3, SMAD6, SMAD7, SMARCA2, SMARCA4, SMARCC1, SMC1A, SMC4, SMC6, SMDT1, SMG6, SMIM26, SMO, SMOC1, SMOC2, SMYD1, SNAI2, SNED1, SNORC, SNRK, SNRPB2, SNRPD2, SNRPE, SNRPG, SNTB1, SNTG2, SNU13, SNX18, SNX22, SNX29, SNX4, SNX7, SNX8, SOD1, SOD2, SON, SORBS1, SORBS2, SOX11, SOX5, SOX6, SOX9, SP100, SP140L, SPARC, SPART, SPATA12, SPATA6, SPATA7, SPATS2L, SPC25, SPCS1, SPCS2, SPDYE1, SPECC1L, SPIDR, SPINT2, SPMIP2, SPOCK1, SPOCK3, SPRY1, SPRY2, SPTB, SPTBN1, SPTLC3, SREBF2, SRF, SRGAP2, SRGAP2B, SRGAP2C, SRM, SRP14, SRPK3, SRPRA, SRPRB, SRPX, SRPX2, SRRM1, SRRM4, SSNA1, SSR2, SSR3, SSR4, ST3GAL2, ST6GAL1, STARD13, STAT3, STAT6, STAU2, STEAP1B, STIM2, STK10, STK17B, STK3, STK32A, STK38, STK39, STMN2, STOML2, STRA6, STRADB, STX12, STXBP1, STXBP6, SUCLG2, SULF1, SULT1C4, SUMO2, SUPT3H, SURF4, SUSD5, SVEP1, SVIL, SVIP, SWAP70, SYBU, SYDE2, SYNE3, SYNGAP1, SYNJ2, SYNPO, SYTL3, TACC3, TAF2, TAF4, TAF4B, TAGLN, TALDO1, TAOK3, TAX1BP1, TBC1D16, TBC1D7, TBL1X, TBX18, TBX3, TCAIM, TCEA3, TCEAL2, TCEAL4, TCEAL8, TCEAL9, TCF12, TCF3, TCF7L1, TDP1, TEAD2, TEAD3, TEAD4, TENM1, TENM2, TENM3, TESK2, TET3, TFPI, TGFA, TGFB2, TGFB3, TGFBI, TGFBR2, TGFBR3, TGIF1, TGIF2, THBS1, THBS3, THRB, TIAM1, TIMM10, TIMM13, TIMM8B, TIMP1, TIMP3, TLE4, TM9SF2, TMA16, TMA7, TMCC1, TMED10, TMED2, TMED9, TMEM106C, TMEM132B, TMEM147, TMEM14C, TMEM161B, TMEM164, TMEM182, TMEM214, TMEM245, TMEM258, TMEM263, TMEM39A, TMEM43, TMEM45A, TMEM59, TMEM63A, TMSB10, TNC, TNFAIP8, TNFRSF21, TNNC1, TNNC2, TNNT2, TNPO1, TNS1, TNS2, TNS3, TOMM20, TOMM5, TOMM6, TOMM7, TOP2A, TOX, TOX3, TP53I3, TP63, TPBG, TPD52L1, TPGS2, TPI1, TPM2, TPT1, TPX2, TRABD2B, TRAF5, TRAF6, TRAK1, TRAM2, TRANK1, TRAPPC2L, TRAPPC5, TRAPPC9, TRDN, TRERF1, TRIB3, TRIM24, TRIM38, TRIM54, TRIM55, TRIM56, TRIM72, TRIP6, TRMT112, TRPA1, TRPC4, TRPS1, TRPV4, TSC22D1, TSC22D2, TSC22D3, TSC22D4, TSEN2, TSG101, TSHZ2, TSLIG3A, TSPAN12, TSPAN14, TSPAN4, TSPAN6, TSPAN8, TSPO, TTC12, TTC19, TTC23, TTC28, TTC39C, TTC7B, TTF2, TTL, TTLL5, TTLL7, TTYH2, TUBB6, TULP3, TULP4, TWIST1, TWIST2, TXLNB, TXN, TXNDC5, UACA, UBA52, UBB, UBC, UBE2M, UBE2S, UBL5, UBTD1, UBTD2, UFC1, UFM1, UGP2, UNC13B, UNC45B, UNC5C, UQCR10, UQCR11, UQCRB, UQCRH, UQCRQ, UST, UTRN, UXT, VAC14, VASH1, VASN, VCAN, VCL, VDAC2, VDR, VEGFA, VEGFB, VGLL2, VGLL3, VIM, VKORC1, VLDLR, VMP1, VPS37C, VRK2, VSIG10L2, VSTM4, WASHC3, WASHC4, WDR1, WDR83OS, WEE1, WLS, WNK4, WNT5A, WSCD2, WWC2, WWP2, XBP1, XIRP2, XKR4, XPR1, XYLT1, YBX1, YBX3, YES1, YIF1A, YIPF2, YIPF3, YPEL1, YPEL2, YWHAZ, ZBTB20, ZC2HC1A, ZCCHC24, ZCRB1, ZEB1, ZER1, ZFAT, ZFHX3, ZFHX4, ZFP36, ZFP36L1, ZFP36L2, ZFPM1, ZFPM2, ZFYVE16, ZIM2, ZNF217, ZNF248, ZNF362, ZNF385B, ZNF385C, ZNF438, ZNF503, ZNF528, ZNF561, ZNF608, ZNF618, ZNF66, ZNF69, ZNF721, ZNF736, ZNF765, ZNF804B, ZNF85, ZNHIT1, ZNRF3, ZRANB2
